Source: Rummagene, which extracts columns of genes from supplementary tables. Genes are given as human symbols even where the study used another organism, and not in the table's order.

Genes (30): BCAP31, GAPDH, ATG5, TRAF2, TNFRSF10B, HRK, MYC, TNFRSF10A, MLKL, APC, CDK1, FAS, DNAJC3, ATG3, VDAC1, EDEM1, TCEAL1, DNAJB9, WIF1, MAP1LC3A, MAP2K2, SFRP2, RIPK1, RAF1, CD44, LEF1, PROM1, DDIT3, ABCG2, PARP1
Column: Table_1.docx-0-Genes
Caption: 20 s; final extension at 72°C for 10 min. Primer sequences were listed in **Table S1**  Click here for additional data file

Paper: PMC7759627
